Paper: PMC551616
Source: Rummagene, which extracts columns of genes from supplementary tables. Genes are given as human symbols even where the study used another organism, and not in the table's order.

Column: 1471-2156-6-9.nxml--Locus
Caption: gene tag SNPs all exceeded 0.2, as did the single-locus test P values for **4**  Disease association results. Multi-locus test P values, lengths of re-sequenced genomic regions, and number of tag SNPs or single SNPs genotyped in a two-step genotyping design for NRAMP1, 4-1BB, FRAP1, CD101, B2M, and VAV3NRAMP14-1BBFRAP1CD101B2MVAV3
Genes (5): MTOR, CD101, SLC11A1, VAV3, B2M
